Gene lists read by software from the paper's tables and supplementary files (Rummagene). Names were converted to human gene symbols, whatever the organism studied; row order is not kept.

Genes (641): AADAT, AAK1, AARS1, ABCA5, ABLIM2, ACADL, ACBD3, ACSL5, ACTG2, ADAMTS15, ADAMTS7, ADIRF, ADPRM, AFDN, AGA, AGFG2, AHDC1, AKNA, AKR1B10, AKR1C1, AKTIP, ALDH4A1, ALPK1, AMOTL2, ANK2, ANKEF1, ANKFN1, ANKRA2, ANXA8L1, AP1AR, APBB3, APOL1, APOL2, APOL6, ARAP2, ARG2, ARHGAP31, ARHGAP9, ARHGEF28, ARL14EP, ARL2BP, ARL5B, ARRB1, ARRDC4, ASNS, ASPM, ASRGL1, ASS1, ATF3, ATF6, ATG4C, ATP8B4, AVPI1, AZI2, BACH1, BBX, BEND6, BEST1, BEX2, BHLHE41, BICD2, BIRC3, BLVRB, BMERB1, BMP2, BNC2, BRSK1, BTBD8, C1QTNF6, C2orf42, C5AR1, C6orf132, CALCOCO2, CALM1, CAMK2D, CAMTA2, CASZ1, CBX2, CBX4, CCDC167, CCDC34, CCDC59, CCDC68, CCDC71L, CCDC80, CCDC91, CCL5, CCNF, CCNJ, CCPG1, CD37, CD59, CD68, CD9, CDC25B, CDH1, CDH13, CDH5, CDK3, CDKN1C, CDRT4, CDV3, CEBPB, CENPX, CERK, CFAP263, CFAP97, CFB, CHAC1, CHCHD10, CHM, CHMP6, CHST2, CITED4, CLCN4, CLDN1, CLGN, CLIP4, CMKLR2, CNTN1, COL3A1, CPA4, CPAMD8, CPT1B, CRB3, CREG1, CREG2, CSF1, CSF2RA, CTAGE4, CTBS, CTH, CWC27, CXCL2, CYP27C1, DCLRE1C, DDB1, DDIT3, DDR2, DDX19B, DDX60, DENND2C, DEPTOR, DHX58, DIRAS1, DMGDH, DNAAF4, DNAH14, DNAJB9, DOCK10, DOK7, DOP1B, DPF1, DPH3, DUS4L, EEF1A2, EEIG1, EFNB2, EGLN3, EIF3CL, EIF4EBP1, ELMOD3, EPAS1, EPGN, ERAP1, ERAP2, ERCC6L, ERFE, ERMARD, ERN1, ERRFI1, ESRP1, FAM111B, FAM135A, FAM13C, FAM47E-STBD1, FAM86B1, FAM86B2, FASN, FBXO6, FBXW4, FEN1, FGF21, FGFBP1, FGFR1, FHOD1, FICD, FJX1, FKBP7, FLNC, FMNL1, FOXL1, FOXQ1, FSCN1, FTCDNL1, FTH1, FUT1, FYCO1, GABPB2, GADD45A, GALNT13, GALNT3, GCA, GCC1, GCH1, GDF15, GFPT1, GFPT2, GKAP1, GLCCI1, GLI3, GLP2R, GLRX2, GMFB, GNG4, GNPNAT1, GOLGA6L10, GPR137C, GPR160, GRB10, GRID1, GSAP, GTPBP2, H1-0, H2AC6, H2BC21, H3C14, H3C15, HACD2, HBA1, HDAC9, HEATR4, HELZ2, HERC6, HERPUD1, HEY2, HID1, HK2, HKDC1, HLA-B, HMCN1, HOXB9, HOXD8, HRK, HSBP1L1, HSPA12A, HSPA13, HSPA5, HSPA9, HSPBAP1, HTRA3, ICA1L, ICAM1, IDH1, IDNK, IDS, IFI16, IFI27, IFI44, IFI44L, IFI6, IFIH1, IFIT1, IFIT2, IFIT5, IFRD1, IFT38, IGFBP5, IGFN1, IL17D, IL18, IL20RB, IL6, INHBE, INSYN1, INTS12, INTS6, IQCB1, IQGAP2, IRF7, ISG20, ISYNA1, ITPR1, JAM3, JHY, JMY, KANK4, KCNIP3, KCNJ18, KCNK15, KCTD14, KDM7A, KIF7, KLF11, KLF9, KLHDC7B, KLHL27, KLHL3, KNDC1, KRCC1, KRT16, KRT18, KRT8, KRT81, L3MBTL4, LARP6, LCA5, LCN2, LMLN, LRRC27, LRRC8C, LURAP1L, LYRM1, LYRM7, MAL2, MAN2A2, MAP2K6, MAP3K15, MAPK6, MASP1, MBTPS2, MCC, MDFI, ME2, MED10, MFAP3L, MIA2, MLXIPL, MMD, MMP12, MRPS10, MSANTD3-TMEFF1, MT1X, MTX3, MUC13, MVB12B, MX1, MX2, MYCN, MYL6, MYLK, NAA16, NAMPT, NANOS1, NCF2, NDUFA2, NECTIN1, NEK11, NES, NFE2L1, NFIL3, NIBAN1, NKD2, NLRC5, NMI, NMNAT1, NMNAT2, NMRK1, NOTCH1, NOTUM, NPC1, NPIPA1, NPIPA5, NPIPA7, NPR1, NPTX1, NR1D2, NREP, NRGN, NSMCE3, NT5C3A, NUPR1, NUTM2A, NYNRIN, OAS2, OGT, OLFML2A, OLR1, OPLAH, OPTN, OSGIN1, OSGIN2, OTUD7A, OTULINL, OVGP1, PABPC1L, PAPSS1, PARD6B, PARP10, PARP6, PARP9, PASK, PCDH1, PCGF5, PCK1, PCK2, PHKA1, PHYKPL, PIERCE2, PKD1, PKDCC, PLA2G4A, PLAAT2, PLAAT4, PLCG2, PLD1, PLD6, PLEKHA4, PLEKHF1, PLEKHN1, PMAIP1, POGLUT2, POLI, POU2AF2, PPARG, PPARGC1B, PPM1K, PPP1R15A, PPP1R3B, PPP1R9B, PRKAG2, PRKCE, PRKX, PRR15, PRSS16, PSAT1, PSMB8, PTCH1, PTER, PTGES, PTK7, PTMA, PTP4A1, PTP4A3, PTPRH, PXK, RAB23, RAB3IL1, RASL11A, RBCK1, RCHY1, REEP1, RETREG1, RFESD, RFT1, RGPD1, RGS14, RGS16, RGS5, RHBDD1, RHOV, RIMS4, RIPK2, RMND1, RND3, RNF125, RNF144B, RNF187, RNF6, RPS10-NUDT3, RRM2, RSAD2, RSPH3, RTCA, RTN4RL2, S100A2, S100A4, S100P, S1PR5, SAMD9L, SCD5, SCN3A, SCN4A, SDCCAG8, SDHD, SDSL, SEC23A, SECTM1, SEMA3D, SEMA5B, SEMA6B, SEPHS2, SEPSECS, SERPINI1, SESN2, SETDB2, SFXN2, SGTB, SH2D5, SH3TC2, SHCBP1, SHE, SHFL, SIRPA, SIRT5, SLC12A7, SLC15A3, SLC16A4, SLC16A6, SLC22A15, SLC25A29, SLC29A1, SLC2A13, SLC2A4, SLC31A1, SLC35E3, SLC35F6, SLC35G2, SLC39A14, SLC3A2, SLC43A1, SLC67A1, SLC6A15, SLC6A9, SLC9A1, SLCO2A1, SLFN5, SLX1B, SMARCAL1, SMKR1, SMPDL3B, SNED1, SNPH, SNX10, SOWAHC, SP140L, SPATA31H1, SPEF2, SPIRE1, SPRED3, SRFBP1, SRGAP1, SRGAP3, STAC2, STC2, STEAP1, STON1, STRA6, STX11, STX12, STX17, STX7, STYXL1, SULT1A4, SYNE1, SYT12, TAF12, TAF9, TAGLN2, TAP2, TBCEL, TCEA1, TCP11L2, TDRD7, TENT5C, THAP1, THAP8, THNSL1, TIGD6, TIGD7, TIMP3, TIMP4, TLCD5, TLK2, TLN2, TMCC2, TMCO4, TMEM131L, TMEM170B, TMEM268, TMEM54, TMEM62, TMEM63C, TMOD1, TMOD2, TMTC4, TNC, TNFRSF10B, TNFSF4, TNS3, TPK1, TPRA1, TRIM14, TRIM2, TRIM25, TSPAN10, TSSK6, TTC12, TTC39A, TUBA1A, TUBB2B, UBA7, UBLCP1, UFL1, ULBP1, UNC5B, USP18, USP40, VASH2, VEGFA, VEPH1, VPS37D, WARS1, WDR75, WRAP53, WT1, XAF1, ZBTB41, ZC3H12C, ZCCHC24, ZDBF2, ZDHHC1, ZDHHC21, ZFTA, ZFYVE9, ZMYM4, ZNF134, ZNF182, ZNF239, ZNF260, ZNF28, ZNF311, ZNF350, ZNF391, ZNF410, ZNF416, ZNF441, ZNF467, ZNF484, ZNF497, ZNF503, ZNF558, ZNF613, ZNF614, ZNF770, ZNF777, ZNF785, ZP3, ZRANB3, ZSCAN31, ZXDA
Column: 13046_2019_1382_MOESM5_ESM.xlsx-Sheet1-Unnamed_0
Caption: molecular basis by which Notch1 promotes metastasis in HCC, whole genome transcriptome analysis on PLC/PRF**5**  Table S4. DEGs were screened. (XLSX 49 kb)

Paper: PMC6720101
